Paper: PMC9618568 (part 39 of 47)
Source: Rummagene, which extracts columns of genes from supplementary tables. Genes are given as human symbols even where the study used another organism, and not in the table's order.

Column: 41467_2022_34255_MOESM4_ESM.xlsx-ICA-Unnamed_0
Caption: datasets were integrated in Seurat, and batch correction was performed with the R package Harmony**1**  Supplementary Data 1
Genes (1607): TIMD4, ARIH2, SLC16A9, SLC35D1, ZNF75D, TBC1D32, KCNK5, MTHFD1L, SLC22A6, SLC7A7, ASAP1, MAGI3, MAPRE2, EFEMP1, PER3, IRS1, ELK4, MECP2, SLC47A1, SHROOM4, PSMG4, HNRNPA2B1, MPPED2, ERO1B, FAAH2, SLC60A1, ARID5B, PATJ, PRDM4, WWP2, LOC107983987, GPAT3, PDXK, PLEKHA8, KCTD8, NHLRC2, ENTPD5, TSPAN14, RTN4, TRMT11, PTPRM, RAB40B, SENP7, NRXN3, GBF1, MUC1, ENPEP, EPS8, UGT2B7, SLC28A1, TCF7L1, COL18A1, PPP3CA, XPR1, TANGO2, DNAJC11, FREM2, WDR19, RRAGD, ACSS2, FMN1, PLLP, REEP3, SLC60A2, CYP7B1, PLCB1, KITLG, CEP85, CABLES1, CDYL2, PPM1L, PPP1R16B, CNNM2, ANKRD33B, PPP1R12B, CRYBG3, LIMS1, CACNB2, KIAA1958, DCLK2, STUM, PAFAH1B2, TIMP3, PEBP1, STPG2, ANKRD6, AP2A2, PDIA6, TRPM6, BICC1, NEXN, SKAP1, TSC22D1, GBE1, CACUL1, SYT17, UBE2QL1, CAB39, RGL1, ORC2, SNTB1, PIK3R1, RNLS, ATP2C1, MRPS5, DCUN1D1, PYY, DEPTOR, KANK1, TMEM87A, GDA, RCAN1, SLC2A9, ANXA11, ARAP1, CACNA1D, EML2, NCKAP5, SYT10, TFRC, TMEM178A, TMEM116, SIM1, DNAJC5, DMGDH, PLPP1, SYTL2, SLC13A1, RUBCN, ZNF385B, SMURF1, CLCNKB, ACVR1, NNT, PFKFB2, MLH3, MIOX, LIN52, SLC12A6, NHSL3, DCAF6, HMBOX1, TTC39B, ADIPOR2, LNPEP, ATP8B4, PXN, PPFIA2, SLC13A3, EPAS1, CBR4, PTPN4, CDC42SE2, FBXW11, PTPN21, EZR, SAT1, TCEA3, GUCY1A1, NELL1, MAP4K3, GPC6, SCN7A, ACADL, SDC2, RP1, AFF1, RBKS, FOXP1, GMPR, CAPN2, ECHDC1, ATP6V1A, RRAS2, THSD4, CA8, SYK, HIPK2, MTAP, PARP4, TBC1D12, PCSK5, NQO2, ST14, MGLL, SLC15A2, PIK3CB, RAPGEF2, PLCB4, FGF12, MTURN, SPEF2, DAPK1, SLC22A23, MAGI1, ELF1, NFAT5, ASS1, PRICKLE2, KCNG3, PPP1R10, RAP1GAP2, LDLRAD4, ANP32A, CMYA5, RABGAP1, MTUS1, ZEB1, CHL1, PCNX4, ANO10, EXOSC7, RARB, CTIF, PAH, CTSD, DHRS3, TPCN1, ZFHX3, MYH10, MAPK10, SRPK2, SLC4A4, WIPF1, MINK1, KCNC4, SVIL, ST6GAL1, HMCN1, LIPA, ATP1B1, CHPT1, SLC25A36, PLCH1, ARHGAP21, SCN2A, PLEKHH2, TAFA1, SCML1, ZNF704, HDAC5, MT-ND6, CCNI, TRPM3, GPC5, AMY2B, PDE4D, FAM184A, INTS12, KHDRBS3, TMEM67, SAFB2, ARHGAP24, PDZK1, PEX7, DENND5B, PTBP3, BAIAP2, SPECC1L, CLASP1, APP, DMXL2, GIPC2, HMGB1, ZDHHC14, KCNIP4, B2M, SLIT2, TRPM7, CHP1, CUBN, KLHL13, DSG2, FER, PPARG, PLCG2, CERS4, RAI1, NPTN, PPFIBP2, DLG5, SERGEF, SGSM2, ELP4, PKD2, MAP3K20, RASSF4, PALLD, GLIS3, PARP8, UXS1, RBMS3, ACSL4, TMEM51, KIF1B, NPEPPS, LGALS3, TPST1, NPAS2, CLINT1, PDE3A, MAN1A1, MAP3K5, EBNA1BP2, IRAK1BP1, INSR, RICTOR, RNF169, AFTPH, KLKB1, MALT1, CCDC68, SLC45A4, ABL2, SCAI, TBC1D8B, ANPEP, CA12, ENTREP2, SH3PXD2A, PLXDC2, ARHGAP42, PDE7A, ANKH, PISD, KLRD1, TMEM213, FBXO17, PDIA3, ZMYND8, WDR91, ACO1, CCNJL, IL6R, SYMPK, PHLDB2, ENTREP1, MAN2A1, ARMH4, CNTNAP5, DISP1, PARVB, TXNIP, ADAM22, HPRT1, TMEM72, AIG1, ABHD17C, SACM1L, FOXN2, NUP160, NLGN1, SDHA, MTOR, SREBF2, TRIM66, UHMK1, HIBADH, ATP5F1E, TGFBR2, FAM3C, AGAP1, USP25, SP100, HEPACAM2, PPM1K, UAP1, ANKS1A, PLEKHH1, COL24A1, TBC1D14, CRTC1, RFX7, GPD2, TFDP2, NOS1, RNASEK, PITPNB, SMAD1, LRP2, NECTIN2, PDZD8, CECR2, SLC4A9, NCALD, ACSM2B, NR3C1, CRPPA, AK4, LAMC1, GALNT10, AKT3, DIXDC1, ABCC4, RNF217, ARHGEF28, NCOR1, FAT1, FHIP1A, NRG3, SNX30, AASS, AK9, ITPR1, IL1RAPL2, RGS6, USP9Y, CLCNKA, RHOBTB1, KCTD1, GADD45A, RASGRF2, MAGI2, NEDD9, MICAL3, GRAMD1B, GRIP2, NMD3, INPP4B, C12orf75, MROH7, SLC12A1, KAZN, ADGRF5, PSD3, ATRN, LEF1, NCOA6, AMPD3, PPIP5K2, SLC39A10, SLC25A42, NRP1, FCHSD2, CPM, DGKH, LMO7, KIF27, KCNK1, GON4L, ATP11C, SUGCT, GLUD1, RAPGEF3, SLC12A2, PCF11, PLCL1, COG5, CFI, SLC3A1, EGF, CCDC171, GLS, ZBTB44, CLNK, CYP3A5, CMSS1, SOX6, HECW1, NTN4, DDX10, MAP3K3, DNM2, MECOM, RAB11FIP3, FAM117B, TMEM117, PRKAG2, FMNL2, MGAT4A, FBN3, SORBS2, EVA1A, EIF4G3, COX7A2L, RHCG, DOCK4, RNF38, PAPLN, PTEN, DPY19L2, DNASE1, RLF, ZNF83, WNK4, HIPK1, ZNF652, FRMD4A, CDH1, RNGTT, ABCA10, DYRK1A, NR1H4, SH2D4A, CA10, CLDN10, TDRD3, CAB39L, FBXO34, TLN2, COL4A1, PLEKHA6, ATP9A, DIAPH1, TMTC1, PPP2R3A, CNKSR3, TENM4, SYNE2, SLC12A3, ITGA6, DEAF1, TSPAN7, MLXIPL, ATP10D, RIC1, DMD, ZFAT, RPLP1, TFEB, NAPEPLD, BKGD, ITPRID2, SLC25A39, GADD45G, ZBTB4, DNAJC3, WNK3, GRB14, CEP152, STAT3, NR2F2, DMTF1, ADAMTS16, CDC42BPB, KCNMB2, CHD7, BHMT2, ARG2, CLIP1, PSME4, PTH2R, WWP1, SEMA5A, USP28, GALNT14, WDFY2, PRLR, ZSWIM5, SHROOM2, TTC38, SCN3A, SCRN1, CPT1A, SUSD4, ZNF462, ECPAS, ALDH4A1, ACAT1, TJP1, SPIRE1, SEPTIN9, STRN, MRPS6, CLDN16, SPATA13, RUSC2, SSBP2, APC, TBC1D8, RAP1GAP, ADAMTS9, GLCCI1, PCDH9, UNC5D, CTSH, HPN, PEAK1, TMEM232, CYFIP2, SPOPL, SLC9A2, FAM169A, ARHGAP10, HSPH1, CBLB, CAMK2N1, ZMIZ1, GNG7, SLC16A12, BBS9, FRAS1, MIA2, NFIB, MVB12B, GP2, ANK3, TGFBR3, TMEM52B, KIT, GPHN, LARGE1, SFMBT2, PKHD1, KIAA0825, THEM4, WWTR1, PCED1B, STK39, TRPC1, SLC25A33, PLCL2, USP2, ATP6AP2, GALM, ATP6V0C, SLC36A2, GSE1, PCLO, ANKRD9, LDHB, LRP1B, DIPK1A, ATP6V1C2, CEP135, PRKX, VDAC1, PRKAB2, GPX3, STX3, SBF2, ANO6, MAL, CDK6, MBNL1, DCDC2, JARID2, SHTN1, TRAF3, SOX5, COL4A5, INTS9, NPAS3, PRKN, ANK2, SPTAN1, FOXN3, TUBGCP3, FGGY, ZDHHC3, SPRED2, HLA-C, WBP1L, FBXW4, DAB2, KCNJ16, BICD1, UST, SPP1, SPAG9, ZNRF3, RDX, KIF13B, MAP3K13, ADGRA3, CAMK2D, GANC, GNA11, PDE1A, DHTKD1, VEGFA, DGKI, ATP11A, ARHGEF10L, UBE2E2, CALM1, CDK5RAP2, KCNJ15, RAP1A, DYNC2H1, ATP6V1G3, SNX24, ITSN2, DSE, PDE1C, NAV2, TTC1, RHBDD1, FAM13B, FRK, CASR, PBX1, D2HGDH, EPS8L2, CADM1, MAOB, EDA, ERC2, EYA2, KLHL3, RALGPS1, TNS1, MOK, GLIS1, LHX1, VAPA, ST3GAL1, RBFOX2, JADE1, SMS, PRPF38B, NAP1L4, ABCC2, KL, CSRNP3, GALNT17, TLE5, PHF3, RGL3, DACH1, AK3, TOX, SEMA3C, DDAH1, SAT2, DOCK10, COL6A1, GPR39, TMTC3, STARD13, CCDC148, FAM120B, SETBP1, RGN, HOXD3, GDAP1, SCD5, LAMA1, NRDC, CHRM3, ARSB, TRAK1, MPP7, TMEM178B, TSC22D3, ARB2A, DMRT2, CARMIL1, HS2ST1, RTN1, EYA3, WDR27, RPS21, UTRN, PHKB, TRPS1, UBE3D, UBR3, CCDC178, SPTLC2, GPT2, IQSEC1, MTHFS, B4GALNT3, RASGEF1B, GALNT18, ZNF10, BTAF1, HS6ST3, CADPS2, SPATS2L, MLLT10, SPARCL1, WDR1, SMARCA1, PKP4, PLXNB1, SINHCAF, CCDC14, DDX5, KCNJ1, MBP, CTDSPL, TGFBR1, PNPLA8, PDK4, DCDC1, USP24, PRKAA2, EML4, PACRG, EPB41L3, PDZRN3, DYNC2I1, THSD7A, PRDM2, ROCK1, RNF24, TLE1, ADGRF1, FBXL5, MYRIP, NPR3, MAP2, GLDC, FYCO1, SIM2, TRIP11, DIP2A, DIP2C, HACE1, CDK14, PLPP4, ENOSF1, VAV3, TMTC2, STAC2, BICDL1, TINAG, WNK1, PLEKHB2, SH3D19, SEC31A, FAM133B, STK32B, MBOAT2, DNAH7, PRDM16, GOLGA4, FMO4, PRKG1, MED27, ASPA, CEMIP2, FAM171A1, SHMT1, PNN, MDFIC, OXR1, TIPARP, RIN2, MYO5B, DENND2A, CDK12, STXBP4, RPS19, ABTB3, CKMT2, GHR, LRRC8D, CCSER1, MCF2L, MFHAS1, CDYL, DSP, ZNF804B, USO1, RHBG, RALA, CTTN, NEDD4L, KBTBD12, GRSF1, SVEP1, AEBP2, ST3GAL6, COL4A2, CLMN, SLC39A14, RIC3, LRCH1, UGT8, CDH2, RCOR3, MLLT3, RPS18, TMEM120B, SH3BP4, CTTNBP2, CMBL, LRP11, OGDHL, PRR14L, NCOA2, RAB31, SLC25A16, ARIH1, LIN7A, RAD54L2, PPP2R5A, HOMER1, EGLN1, MPZL1, ZNF69, LGR4, SNX29, SLC2A13, PLG, NF2, ZNF385D, STON2, CYB5A, ZBTB20, CPNE8, DPEP1, SGCE, SLC43A2, FREM1, ZNF208, PRKCA, ODF2L, NHS, ACACB, TPR, RASSF8, PFKP, TSC22D2, XYLB, NSUN7, PPP2R2B, IQGAP1, PRODH2, ASPH, TMEM101, PIP4K2A, HSP90B1, GPRC5B, PRSS23, UBE4B, GRIP1, LAMA2, CGNL1, KIF3B, RAB40C, ATP6V1D, MCC, MID1, SUCLG2, MAPK14, ALDH2, NOS1AP, PRKCE, VMP1, ABCC1, RBM41, CACNA2D3, ZMPSTE24, ELF2, AIF1L, LRBA, GNAS, SCMH1, VEPH1, SLC26A7, POLD3, APBB2, FOXO1, DLG2, SELENOO, MSI2, DDX52, DEPDC5, RUNX1, AGMO, AAGAB, GAS6, TOP6BL, ZNF37A, CCDC30, PCMTD1, GNAQ, HNF1B, TEX9, ESRRA, ZNF532, PPFIBP1, ATXN3, TCAIM, ZFP36L1, CYRIB, SGPP1, CRYBG1, ARMC2, SRSF11, ACSS3, SHOC1, MOB1B, AQP6, PHF21B, TMLHE, ADD3, PAPPA, ATP1B3, NEO1, ERRFI1, MRTFB, VPS13A, PDGFC, MME, CDK19, ZNF518A, RCAN2, PDS5B, ALDOB, LAMA3, ACSF2, PDLIM5, C2CD5, CHD9, FAM107B, ABCD3, BMP2K, RESF1, STX8, CALD1, RAD51B, MAPK4, BARX2, MAP2K6, CACNA2D1, ALDH3A2, INPP4A, PITPNC1, GRB10, CC2D2A, GPRIN3, SPPL3, SFXN5, VWA5B1, FRMD3, NEURL1, YWHAZ, GALK2, ROR1, RNF150, CDHR3, ADAMTSL1, PPP3R1, PDE9A, TTC28, GNG12, ZNF420, CYTH1, AHCYL1, FOXP2, ZNF331, ESRRB, ATP13A3, DLC1, PHACTR1, KSR2, SNCA, UPF2, SLC25A48, MYRFL, FTCD, BNIP3L, ANKRD36C, MAPKAPK2, STK33, PXK, SCIN, CAMK2G, SIPA1L2, TTC14, ARL15, ABHD3, IMMP2L, RNF152, LONRF2, EPB41L4A, TMCO4, RBPMS, ANGPT1, CAMSAP2, ITGB5, STXBP5, YWHAQ, STAP1, KDM3A, KIF12, HSPA1A, PLEKHG1, SLC6A13, PANK1, MBOAT1, UPP2, ALPK3, GAS2, UBE2E3, SGIP1, TAOK3, DNAI4, FRMD4B, PARD3, KANTR, PKM, SPAG16, FTL, SIPA1L1, RPS6KA2, EPM2A, MYO3B, PLAG1, SGK3, F11, DIAPH2, AFM, SNX10, ALDH1L1, FGFR1, ACTG1, HACD3, ABAT, PSEN1, IGFBP5, BCL2L13, ABCA5, TBL1XR1, DTWD2, CEP112, ELOVL7, LNX2, USP54, SRSF5, SUFU, PRIM2, MET, EPCAM, COBL, ACAD11, FBP1, EPM2AIP1, CCDC12, PPP1R21, SLC4A7, ELP3, RNF130, SAMD5, FAM20C, GRAMD1C, UMOD, TBL1X, KLF12, PTGFR, DPYS, HOGA1, ANKRD36, CDKL5, MEF2C, ERO1A, RBFOX1, ST8SIA6, CD9, HADHB, KREMEN1, CCBE1, PTGER3, TNIK, RHOBTB3, ANKIB1, SELENOW, APOE, LRCH3, NUDT4, ITGAV, LRMDA, SH3YL1, ULK1, UMAD1, FKBP5, TOM1L2, GPR155, SHROOM3, MKLN1, KLHL20, USP40, GSPT1, HERC4, GLYAT, CPPED1, BBOX1, LRRK2, NBEA, SPTLC3, ACSM2A, TFAP2B, TBC1D1, MAN1C1, SPRED1, HERPUD1, ERBB4, EGFR, ATP6V0A4, NR4A1, PCDH15, NR3C2, ITGB8, TMEM38A, ZBTB16, TULP4, RPL41, NFATC3, CFAP70, FYB2, SLC27A2, ARHGAP29, TOGARAM1, CUL5, BSG, IPCEF1, FGF9, HIP1, SLC8A1, PRKD1, GULP1, NAALADL2, XPA, PPM1H, GPATCH8, CTNNAL1, ABR, MYO1D, ID2, CASZ1, SKIL, CALB1, EDARADD, ZHX3, NPNT, WDFY3, CRY2, HSP90AB1, RB1CC1, IFT88, KDM5B, CDK8, ARNT2, CLN8, ADTRP, ARHGAP8, NOX4, MYO1B, FNDC3A, ZSWIM6, SCLT1, HAGH, RTTN, SPEN, CFAP69, CACNB4, CLEC16A, CCDC146, ZC4H2, PACS1, NPC1, SDK1, POR, EFCAB13, SCAMP1, N4BP1, DPYD, BACH2, RNF212B, ARHGAP26, RFX3, KIAA1328, HSP90AA1, BMPR1B, YAF2, CSGALNACT1, REV1, DDR1, DNAJB6, IQCJ-SCHIP1, SORCS1, DSCAML1, UACA, ARHGAP18, TPD52, SLC35B4, SGPP2, NEMF, PTPN2, UBA6, LPGAT1, KNG1, BACE2, MYO9A, EPHX2, DAB2IP, CNTN4, RPS2, LIMCH1, ABHD2, CASK, SLC16A10, LPP, RAP1B, EXOC6, CNTLN, RALGAPA1, RALYL, SPATA6, CYP4V2, P3H2, TENM1, FXYD2, SLC7A8, ITGA2, ACTR3, SLC4A1, MACC1, PER1, MAP2K1, AFMID, MYLK, SLC44A1, GPRC5C, CUEDC1, MSRA, LITAF, MTARC2, TMEM181, PDE10A, TRIO, TBC1D4, SCNN1A, JMJD1C, MST1, LRRFIP2, FUT8, LYPLAL1, LINGO2, PTPN9, USP9X, CLIC4, SOBP, MYO10, GNB1, SLC5A3, ETNK1, BCL2L1, ARSJ, HPCAL1, PAX8, TFCP2L1, STK3, GNAI1, NRIP1, ITIH5, MTSS1, MUC20, RAPH1, BRINP3, TSPAN5, FRY, DZIP1, TCF25, NRCAM, FAM227B, CTBP2, LEKR1, SEMA6D, USP43, PDZD2, HABP4, SLC5A12, FAM110B, CSPP1, FBXL4, FBXO11, MAP1LC3A, LRRC28, LNPK, ZFAND5, JADE3, KLF7, ACOT11, RACGAP1, KIF13A, ANKRD44, CEP164, ITPR2, MEGF9, CAPZB, CAMKMT, TMEM14B, TACC1, LIMA1, CNTNAP3B, SLC2A11, EVC, TMEM65, SLC38A11, EXT1, ZNF678, ZFAND6, GOT1, ECE1, THOC2, PARP14, COL27A1, MROH1, PTPRJ, BDKRB2, PRUNE2, RBMS1, AUTS2, NR6A1, TRHDE, FA2H, ASAP2, COL4A4, PAWR, TMPRSS2, VPS37B, RORA, CLCN5, STX12, PTH1R, CFLAR, PBLD, PBX3, ANKS1B, PCSK7, ATP6V0B, GTF2IRD1, DENND2B, MSH3, NFKB1, SMYD3, EEF1A1, PLPPR1, TFPI, INPP5A, THSD7B, MRPL1, DOP1B, RUFY3, ALCAM, WASHC3, NTN1, NASP, PHLPP1, SLC17A1, SLC36A4, PCK1, ATP6V1H, NCOA7, CAMTA1, RNF43, MGME1, NRK, ABCC5, SYNE1, C1GALT1, BCAS3, HNMT, KIZ, TTC21B, UVRAG, AGO2, N4BP2L2, HS6ST2, GTF2F2, IL18, PTPRD, SRRM2, HLA-A, PRKCQ, VSIG10, NLK, NHSL1, TSHZ1, GOLGB1, SEC24B, OSBPL10, SAMD4A, CELF2, EHHADH, MYO19, HIBCH, ARRDC3, METAP1, PDE8B, PTPN14, AMFR, KIAA1549, FNBP1L, RASAL2, PIP5K1B, LPAR1, TBC1D24, CFAP221, KIAA1671, STK17A, MACF1, RNPC3, WWC2, SLC38A1, ENOX1, DST, ACP3, NLGN4Y, ANXA4, ATP6V0D2, FAF1, NTRK2, NXPH2, TBC1D19, FHOD3, UBL3, MPDZ, BAIAP2L1, EHBP1, FUBP3, SUSD1, EPC1, BNC2, PTP4A2, GAB1, USP3, MAML2, TRABD2B, TM7SF3, ZNF431, CCND3, STAT6, SAMD4B, KIFC3, GABARAPL1, MTR, VCL, STK24, CREB3L2, AHCYL2, MGAT5, SUCLG1, PELI2, HNF4A, PPARA, ULK4, SLC2A12, ASXL1, ARHGEF18, FAM13C, TLE2, FGF14, MOB3B, STIM1, MYH14, ABLIM1, ANKRD22, DAP, RALGPS2, ACMSD, MCU, MAPRE3, DOCK3, CELF1, BCKDHB, DOCK8, BAZ2B, TRIM2, PAM, BHMT, PLEKHA5, PICALM, DNM3, IVNS1ABP, CYS1, PAFAH1B1, MED14, RAI14, ALDH1A2, UBE2Z, EIPR1, SGMS1, HLA-B, KIF21A, ITPKB, ENOX2, STIM2, CPEB3, MAF, CDH9, KTN1, SLC66A2, MSR1, KCNJ3, ADAMTS17, RERE, PHACTR2, CLYBL, TULP3, PEPD, AGXT2, FAM168B, NECTIN3, PLOD2, ZMAT1, SELENOI, SLC16A7, ARHGAP6, SLC1A1, THRB

Column: 41467_2022_34255_MOESM4_ESM.xlsx-ICB-Unnamed_0
Caption: datasets were integrated in Seurat, and batch correction was performed with the R package Harmony**1**  Supplementary Data 1
Genes (1703): TINAG, DYNC2LI1, STK3, EYA2, LYPLA1, NR2F2, RALGPS2, KIF1B, STT3B, HPN, CDK12, COL18A1, COL4A1, FNBP1L, LRRC28, SLC17A1, MTHFS, SAFB2, VAPA, ARFGEF2, STAG1, MYO3B, CFAP44, MOK, TET3, ZNF75D, PDE4DIP, KIF12, LGALS3, IL1RAPL2, BHLHE40, UHMK1, ALDH1A2, OXCT1, BPTF, ATP6V0A4, ZMYND8, MACROH2A1, ELOVL5, LAMC1, ENOX1, ADGRA3, CA2, IRAK1BP1, CPT1A, CDH2, CDYL, DSG2, ENPEP, WDFY3, SH2D4A, LPP, SACS, ITPR1, FBP1, IFT80, UMOD, ZYG11B, CACNA2D3, ECPAS, CLN8, SHANK2, ADAMTSL3, ALDH1L1, EHHADH, CNTN4, BBS9, SFMBT2, KITLG, AGXT2, CLCN5, AMY2B, ST3GAL6, ANK3, MYO6, CLDN10, AP1S3, SCIN, INSRR, PLCB4, ASXL1, MECOM, PDE8A, MRTFA, XRN1, KIAA1549, USP9X, RNF212B, PAPSS1, MLXIPL, GSPT1, ENOSF1, TMEM14B, NCOR2, WBP1L, MTA3, DGKH, ANKRD33B, PNISR, IVNS1ABP, LBR, KDM7A, OPHN1, WIPF1, GIGYF2, NUCKS1, SESTD1, SH3YL1, SCN2A, ACTB, NOS1, ELP4, ABCC2, TMEM51, ATP11B, TBC1D19, KCNJ6, ANKS1A, STAT6, CSGALNACT1, CERS4, ZBTB1, CDH16, CUBN, GALNT7, COX6C, EFNA5, CIRBP, ASB3, LCLAT1, PCMTD2, CPEB3, PBLD, DAB2IP, CAMKMT, ANXA4, COL27A1, IMMP2L, GPX3, CCPG1, COBLL1, TBC1D22A, TNRC6A, SCAI, ENTREP2, PLEKHA8, CGNL1, DOCK3, NRP1, RALGPS1, GOLM1, HDAC5, CGGBP1, MRPL33, CMYA5, TSPAN14, AKAP11, CLASP1, JADE1, CAB39, DAB1, MTERF1, DSP, SLC13A1, OGDHL, PPP6R3, ABHD17C, PLXNB1, CAPZB, ZMIZ1, TPT1, RPL26, FGF14, SPP1, CASK, RAPGEF2, AUH, PCF11, PCDH9, CNNM2, MYRFL, BKGD, RAI1, MAPK10, VAV3, ELF2, GPSM2, PTPRG, REPS1, PSD3, ME3, DDX17, TLE1, VCL, SESN1, PLS3, BCAP29, PPFIBP1, DEFB1, PRKCE, HNF4A, SPATS2L, FAM107B, MALRD1, RPL5, RHOBTB3, UAP1, RTN1, SLC44A3, IGFBP5, EFCAB6, HGD, LIPA, ID2, ARFGEF1, CKB, AAK1, ACSM2B, RARB, MYO5B, AGTPBP1, PDIA6, SGPP2, DZIP1, INTU, WWP1, MAL, CA8, RAB7A, NFIB, NLGN4Y, ERCC5, TAF3, MAML2, TEX9, KIAA0825, MIF, DNAH14, CA10, ZNF385B, PRODH2, COXFA4, ERBB4, SOAT1, ACAT1, CYTH1, WSB1, NR3C1, APPBP2, BDH1, WWTR1, ABCC5, TNIK, RP1, SLC25A33, PLPPR1, ANPEP, PFKL, DEPDC5, SMYD2, SLC26A4, KLHL23, BTBD9, RAD51B, RASSF8, SCNN1A, SINHCAF, ATP6V1C2, MAP3K5, PRKCQ, SKAP2, KANSL1L, PTPRC, MARK1, PITPNC1, MYOF, RHEB, SLC7A7, SLC2A13, WDR72, SND1, ZFHX3, SRRM2, ADGRG1, MTCL2, PPP2R2B, SEC24B, TCF3, FBN3, RALGAPA2, SHROOM3, UTY, KCNIP4, DNAJB6, SAMHD1, NLGN1, IFT88, CDIN1, DMTN, NHS, PPARA, USP54, ARHGAP10, GNB1, PLPP3, GLYAT, SVOPL, PFKFB2, ZNF721, FTCD, ULK4, DPYD, TBL1XR1, RNF38, FAM227B, ITGA6, DAPK1, EEPD1, GLCCI1, ADIPOR2, RNF43, VEPH1, KLHDC10, SIK2, PTPN4, ANO10, MLLT3, DPY19L2, RABGAP1L, CSNK2A1, TRAPPC9, PPP2R3A, PPIG, WDR91, COL6A1, KLHDC1, ZC4H2, RPS19, NPAS3, HMCN1, CDC73, MRPS5, ARG2, CFLAR, ZEB1, ABHD3, RPL34, CLUH, PPFIA2, AGAP1, CFAP70, THEM4, SLC5A3, HIBCH, SHB, IL18, XPNPEP3, MPDZ, PDE4D, PTPN14, RPL15, WNK3, ZDHHC14, PTPN21, ANKIB1, ROCK2, LIFR, PPFIA1, THUMPD1, EXOC6, SMURF2, MYO1E, ACP3, CCDC171, CDA, TBC1D8B, ALG13, SIM2, DCDC1, ALCAM, ITGB5, SLC4A9, NEBL, SPIRE1, GSAP, DCAF6, MALT1, UBE2E2, FHOD3, PAPPA, ATP5F1E, FMN1, ARSB, FREM1, CPSF6, ZBTB43, LRRC9, S100A6, MYO19, SEL1L, ITPKB, TMEM164, ZNF518A, LRP2, CADPS2, DEAF1, CALB1, CLINT1, BRD4, SLC16A7, NDFIP1, CTSD, ARMH3, MFHAS1, ATP1B1, SLC20A2, PTGFR, ADGRL2, GPAT3, MACROD2, SNX27, MSRA, UGP2, GADD45B, TLN2, DDX52, GPS2, FGF9, LPIN2, SERINC5, AIG1, SLC12A1, SELENOO, MITF, KCTD1, JUP, PTPN13, LINGO2, MYO5A, KCNJ1, HIPK3, CASZ1, FAM228B, PRDM16, FOXN3, PACRG, RGL1, CD9, SLC27A2, PRKG1, FCHSD2, ALDH4A1, GRB10, ZRANB2, NCOA7, MAOA, PDLIM5, PAX8, TFEB, MMP24OS, RPL17, GNAI1, PDCD4, PAFAH1B1, THSD4, SLC12A6, FAM117B, MYO9A, ADHFE1, PDE1A, PTGR1, ASPA, TMEM213, CDR2, CCDC198, SGCE, ZBTB16, ACSS1, DHRS3, FXYD2, CBLB, ZNF69, FN3K, ARHGEF18, TMEM117, SHROOM2, ANKRD26, VOPP1, SMAD1, WDFY2, PPP1R9A, SNX10, IQCH, NHLRC3, SUGCT, TMEM65, CCDC178, PACRGL, FAM120B, RPL22, WWC2, DISP1, GNAS, VWA5B1, USP3, PCSK5, DOP1B, SLC19A2, CYS1, MAPKAP1, HERC1, DIXDC1, ACSM2A, MT-ND5, DGKI, ARMCX4, VAV2, PIP5K1B, ATP6AP2, MED13L, ZNF780B, SIMC1, IQCJ-SCHIP1, SGSM1, MAST4, SLC35B4, ANKRD36C, LUC7L2, PLEKHG3, FRMD4A, SLC60A1, PLPP1, TMCO4, PBX1, PTBP3, PAQR5, CASR, GIPC2, FOXP1, IQGAP2, SGPP1, PATJ, CPM, SLC25A37, FAM13B, KIF3B, RPS6, PRRC2B, ANKHD1, DOCK10, GPHN, CFAP221, SHTN1, GPR155, PAH, D2HGDH, RRBP1, VKORC1L1, KL, ETV6, RAB10, GAREM1, CACNA2D1, SH3TC1, TSC22D3, SYNE1, CALCR, REEP5, PHTF2, EPM2AIP1, TNS1, ATP6V1G3, RPS27, WFDC2, SAMD12, TMEM178B, ATG7, SP100, TACC1, EDA, USP53, TTC3, ZFYVE16, PCNX4, GPD1L, LRP5, PNPLA8, CFAP69, TMCC1, YPEL2, GOLGB1, PCK1, SLC35D1, NEURL1, LIMS1, TRMT11, PDZRN3, MEGF9, PACS1, LPGAT1, RPTOR, BAIAP2, RPLP1, ANK2, CADM1, RNF24, MST1, PANK1, SYK, UBE2H, HS2ST1, ZFP36L1, ZNF618, PDE1C, CCBE1, IFT172, MAOB, ZNF37A, RAPGEF6, FAM20C, UBL3, ANKS1B, NSD3, GTF2IRD1, CDHR3, CNKSR3, CYTIP, KIZ, LAMA2, BLNK, AGBL4, LIN7A, GP2, RNPC3, MSI2, ZFAT, ASPH, SFXN5, DIAPH2, RHBG, BEND7, SLC22A5, CBR3, DIP2C, TMEM232, CFTR, KCNJ15, FAM13A, FIGN, ODF2L, NOVA1, SNED1, ZNF804B, FAM171A1, IMMP1L, SDK1, UBE2E3, FYB2, IGF1R, ADAMTSL1, BBOX1, ASAP2, TAFA1, OSBPL10, TULP3, SEPTIN9, HIVEP2, ERBB3, ATP6V1H, ATP9A, PEPD, GNAQ, SPATA7, TTC7B, SHPRH, MIOX, CPNE8, KIFC3, MGST2, DNAH11, SPATS2, TMEM52B, LRP6, DLG1, SLC1A1, DYRK1A, CEP112, DYNC2I1, BMPR1B, SIL1, ESRRB, CHD7, MED27, CLIP1, RPL13A, SPAG16, PDE3B, SUSD4, TSPAN8, FBXL2, SEMA5A, PLEKHH1, GALNT18, GLDC, SEC14L1, ALDOB, FAM135A, RETREG1, PTPN9, DNAI4, CCDC57, RALYL, PHLDB2, CYP4V2, RNF169, MTARC2, TBC1D32, DST, ARHGAP18, ZFP64, RUNX2, ANO6, HAGH, SPTLC2, THSD7A, EVA1A, STAU1, TBC1D8, SMURF1, VPS13A, CAPS2, SLC16A12, MAPK14, LARGE1, CCDC191, ACSS2, PSEN1, SCN7A, SENP7, CCDC125, IGF2BP2, CARMIL1, CSMD3, BACE2, JMJD1C, VMP1, ITPK1, SDC2, UTRN, PPARGC1A, EVA1C, ADAMTS9, MUC20, ATL2, TFAP2B, PITPNM2, CCDC30, DOCK5, RTN4, KNG1, CDC42BPA, TLE5, TMPRSS2, CHD2, CDH9, TCF7L1, PHACTR2, LDLRAD4, LRRK2, MAGI3, FOXI1, SPECC1L, TRPM7, TBC1D1, MBD5, STK39, ATP1B3, FAM222B, ARID4A, WRN, ARL15, CCND3, DCLK2, CDC14A, GPATCH8, PRLR, GNGT1, RAP1A, NCKAP5, ITSN2, PLEKHG1, DEPTOR, TRIP11, NF1, TNFAIP8, RNASEK, SCML1, XKR6, DSCAML1, SORBS2, DSE, RPL37A, DCDC2, ADD1, TOM1L1, CRTC1, STXBP4, SRGAP1, TFRC, TACC2, SLC38A11, TFCP2L1, QKI, TANC2, DNM3, ZNRF3, RNGTT, PLCB1, KPNA1, CYB5A, SLC25A36, CTSH, CDH1, RICTOR, ACSF2, COL4A2, ZKSCAN1, NDRG1, KCTD8, NAV2, TTLL5, SERF2, DNAJC11, CTNNAL1, NIN, EGF, TDRP, ST14, GADD45A, AFM, FGGY, ADD3, PPM1E, METTL15, PARP4, FBXL4, WAC, VDAC1, PTPN3, CLEC16A, FAAH2, RAPH1, BCAS3, CAMK2G, COX7C, MAGI1, MAT2A, SIPA1L1, TGFBR3, GPR137B, DPEP1, GPR39, CEP135, LRBA, PKD2, TOP6BL, TPD52, BCL2L13, NR1H4, EIF4G3, MTSS1, SVIL, MME, MAP7, TBC1D9, YAP1, CRYBG1, LRP1B, AOPEP, SPTAN1, CCDC146, RANBP3L, TDRD3, RBBP6, PAWR, TSPAN9, CEP290, ARMH4, KLF7, GANC, PKHD1, FHIT, KLF6, NOX4, PARVA, CDH12, NEDD4L, PBX3, BAZ2B, TRPM3, USP42, IRS1, CDC42SE2, RPS21, STRN, ECE1, SLC22A6, UPP2, RABEP1, SLC36A2, RPL36, N4BP2L2, GPC6, SLC6A13, ZNF431, OBSCN, PDGFC, MAPRE2, CA12, PPP1R16B, ZNF10, ACBD6, FAM110B, KANTR, EGFR, WNK4, MGAT5, SLC13A3, FKBP5, THRB, GNG7, SLC4A7, DNAJC5, PDE8B, EEIG1, IPCEF1, TRA2B, ZCCHC14, DYNC2H1, NFIA, CREB3L2, MSR1, BHMT, ACYP2, WLS, MACO1, HMGB1, IDH3A, HADH, SBF2, RGN, CRIM1, ACACB, INSIG2, PPP3CC, FSTL4, RTTN, BBS2, SLIT2, PAPLN, CCSER1, CDK13, KLF12, ZC3H6, ERRFI1, DNAJC1, ZNF644, TENM1, AGMO, HNMT, IFT74, TIPARP, DLG5, JAK2, ARHGAP6, HIBADH, JADE3, SPEF2, TRAPPC12, TRPV4, PPM1K, DENND2A, TPRG1, MSH3, PIK3CA, LMTK2, WDR19, LGR4, TPD52L1, RPL21, SHOC1, ACO1, TPCN1, TSC22D2, HS6ST2, THRAP3, MAN1C1, FAM169A, MAPK4, KSR2, CAMK2D, PLEKHH2, KCNJ3, MCF2L, MYEF2, STXBP3, ZBTB4, SIK3, PHKB, FGF13, RPL13, IFT81, SHROOM4, PTH2R, PPP2R5A, EXT1, SHMT1, HLA-C, RCL1, SLC60A2, RPS11, TSPAN5, MAGI2, PLCL2, ARHGAP29, MAF, ATP6V0B, PPARG, CNTNAP3B, SLC43A2, RPL9, RFTN1, CAMTA1, SPTBN1, RAB6A, RGS6, RPS6KA3, RGS7, KIF13B, GPC5, PPFIBP2, RANBP10, BNC2, DLG2, ACAD11, SREBF2, NMD3, SLC25A42, KIF21A, TBC1D14, PLEKHA7, SLC12A3, DENR, HMBOX1, PARP14, DMGDH, SETD3, PLCE1, LRRC8D, CLIP4, PLXDC2, FRMD4B, USP2, NTN1, UBE2E1, ANXA11, RPL11, CMBL, PHF21B, BHMT2, MAP3K3, RSRP1, SGIP1, HOGA1, GDA, LAMA1, SMG7, GMCL1, ZNF280D, ABHD10, CHD9, SPIDR, LIN52, ITPR2, SGK2, SEMA3C, SLC16A9, SOX5, NBEA, CACNB4, ETNK1, UBE2B, GLCE, MTR, ROR1, MACF1, NPEPPS, AFMID, MBOAT2, TRPC1, XPA, EMX2, ABCD3, CHCHD6, SNX30, PXN, RNF180, SEC31A, AMFR, ITIH5, SPRED1, F11, PDZD2, B2M, COL4A5, TUBGCP3, LNPEP, ZHX2, KCNQ3, ENSA, HERC4, RIMKLB, PLG, BNIP3L, SLC45A4, GALM, ATP5ME, GALNT17, MVB12B, KTN1, RTN3, KHDRBS3, PRKDC, HNF4G, CRYL1, SLC5A12, ZNF83, STAU2, PISD, B4GALNT2, HIF1A, ANKRD44, MICU3, DNASE1, PAM, DMXL1, SGMS1, PRKN, TM7SF3, PTH1R, LRMDA, COG6, KLHL13, ACMSD, SLC16A5, PARVB, ZNF385D, TRPM6, MDFIC, SAMD4A, ARID1B, HSP90B1, ARHGEF7, TIAM1, FMO4, KCNJ16, NEXN, BACH2, NUP160, PPM1H, TMEM163, PUM3, TTC14, HIPK2, BCAR3, ITFG1, LEKR1, ACSL1, PHACTR1, FOXP2, RAPGEF1, KLHL20, ZNF208, RFX3, RIPOR2, ABHD12, RASSF4, SCARB2, RBL2, CD46, TCF7L2, FAT1, PTPRD, PRKAA2, TBC1D12, RFX7, FERMT2, MAP2K6, GAB2, P4HA2, PCNX2, ASS1, NEDD9, SKAP1, NHSL3, NPAS2, PITPNB, NAP1L4, GLIS1, RUNX1, SLC7A8, POLD3, BAIAP2L1, TPST2, PICALM, RDX, MDM2, BACH1, CYP3A5, SGMS2, RBBP8, NPR3, PRICKLE2, TLDC2, ACTG1, FRMPD4, SLC28A1, PIK3C2G, MPPED2, SGK3, NPNT, AUTS2, RCAN2, DZIP3, TFPI, MAP3K8, ARID5B, SCAF8, CEP162, GTF2F2, AEBP2, CELF2, PRUNE2, CTIF, DSTN, SEC11A, CEP85L, CDKAL1, SORCS1, HPCAL1, DPYS, ZNF75A, TTC7A, LUC7L3, PDE9A, PDE10A, MGLL, TSC22D1, TMEM87A, HEPACAM2, RHOBTB1, KCNMB2, RESF1, CRYBG3, NHSL1, TOB2, ERO1A, NTRK1, DACH1, BICC1, RPL8, ZNF704, SSBP3, KRT7, AK9, EPHX2, AHNAK, SLC66A2, TFDP2, RAD23B, EPCAM, KMT2C, INPP4A, RPL41, CDKL1, MEF2C, UNC13C, SPTLC3, FBXL20, INO80, ARHGAP26, TOGARAM1, RAB40B, CBR4, TTC38, EIPR1, RPS18, CABLES1, GK, STK32B, MTMR2, IMPA2, PRKAR1B, ST3GAL1, MAN1A1, TERF2IP, RNF152, SIPA1L2, GLUD1, PEAK1, FOXO1, MAN2A1, RBMS3, KLKB1, HOXB3, ATP10D, ATP6V0D2, KANK1, XPR1, CCNH, SIPA1L3, FAF1, HECW1, LRP12, ATP6V0E1, GOLGA4, CDK8, SLC12A2, PAX2, GRIP1, TMEM59, DOCK8, CC2D2A, ADAMTS16, PLCG2, CYFIP2, MYRIP, EEF1D, DAB2, RASGRF2, SH3PXD2A, BMPR2, TUSC3, TCAIM, CTSB, CPQ, ASAP1, GPATCH2L, RNF149, EYA4, CAMK2N1, GULP1, SMAP1, UPF2, PXK, MINDY2, IQGAP1, TBL1X, ZBTB20, CEP164, ACSL4, LRCH1, RPL10, AMOTL1, STARD13, BRD10, PKP4, ARNT2, SUCLG2, HLA-A, SLC15A2, MCU, GALNT14, HOMER1, ZBTB38, ACTR3, CDC42BPB, MGAT4A, MOB1B, RMDN2, SLC47A1, ARHGAP24, PDK4, SLC2A9, ADAMTS17, AKT3, KCNK5, COQ4, PTPN2, TGFBR2, PCLO, INPP4B, U2SURP, TOX3, PDE7B, EXPH5, NR3C2, WNK1, SLX4IP, CUL5, SLC3A1, SYTL2, ARMC2, ARHGEF10L, NRCAM, VPS13D, ZMAT1, GLIS3, DNAH7, SLC39A14, HOXD3, TOX, AGPAT5, PPP1R13B, CTBP2, DNM2, PDE3A, COX10, RGS3, SRSF11, LIMCH1, COBL, SPOPL, ABCA5, CTDSPL, HSPA12A, AK3, GHR, PRKCA, SLC4A4, BCL7C, CCDC14, LRRFIP1, ARAP2, UGT2B7, GUCY1A1, CCDC7, ATP6V1A, CALM1, CLIC4, SLC20A1, MAP4, CACNA1D, RBKS, SUPT3H, TMEM245, JARID2, TLK2, UACA, PLEKHB2, SPAG9, SLC35F3, XYLB, FAM13C, PCGF5, SNX5, SUSD1, RUSC2, CNTLN, SEPTIN6, EVC, SYNE2, BSG, RIC8B, LAMB1, C12orf75, CLNK, EPS8, SEMA6D, PPP1R21, ITGA1, RAB11FIP3, MYLK, AFDN, MYO1B, PTPRJ, ITGB8, CCDC148, CAB39L, SAMD5, ESRRG, SOBP, GALK2, GSE1, NAALADL2, BCO2, EPM2A, GRM8, PKN2, FRAS1, DTNB, MOB3B, GRAMD1B, ATXN1, SLF2, LYPLAL1, FBXO34, TRPS1, USP6NL, EEF1A1, ERICH1, FUT8, CDK6, NUDT4, POR, MYO1D, PAFAH1B2, LITAF, STAC2, ZNF462, STX18, ASTN2, TCEA3, MYO10, TBC1D4, ZNF248, LRRFIP2, NIPSNAP2, MEF2A, MPP7, COG5, ZFAND3, YWHAE, PLS1, CAMK1D, SERGEF, TENM4, MED14, KIAA1328, ACSL3, PREPL, PALLD, COL4A4, ASXL3, GCNT2, SAT2, MRPS6, ARHGAP8, TNFRSF21, ZSWIM6, TRABD2B, SELENOI, KDM3A, CEP152, EBNA1BP2, UNC13B, ABLIM1, ROCK1, RPL35, MSH2, ANGPT1, TTC28, LCOR, HLA-B, NRG1, GMPR, RORA, APOOL, HERPUD1, GLG1, MAP4K4, STOX2, FRMD3, FBXO33, LPCAT3, RERG, NEK7, VEGFA, PRKD1, UBR3, SLC39A10, EGLN1, ATP1A1, PRKAG2, N4BP1, MIPOL1, ANXA5, RNF10, PRRG1, CALD1, CLDN16, CEP78, SNTB1, EXOC6B, GPRIN3, FREM2, TMEM116, ANKRD28, KIF27, PPP1R12B, TSPAN7, CHRM3, PRDM4, BBS4, ARHGEF3, MGME1, SASH1, USP24, RBMS1, TRIM2, NT5C2, CNIH3, SOX6, ST6GAL1, MIA2, DMXL2, STIM1, SLC22A23, TTC39B, ABCC4, ZNF654, ADARB2, CECR2, TMTC2, DAP, SACK1B, AASS, PPP3CA, PTGER3, RANBP9, FAM184A, RBFOX1, RALA, NSUN7, CFI, OTUD4, RAPGEF3, FASTKD1, NUMB, BCL2, CIBAR1, ATP5MK, CSRNP3, REEP3, AHCYL1, AK4, PLCH1, NOS1AP, SMARCA2, KCNC3, IGFBP7, SLC25A16, DIAPH1, RASGEF1B, P3H2, CDK14, SQSTM1, FBXO11, MAP3K13, RGL3, METAP1, MRPL1, EHBP1, ARSJ, RNF150, RPS28, MECP2, LARP4, SEPTIN10, CBFB, MBOAT1, RPS12, PDZK1, ALDH3A2, TRMT9B, NTRK2, NAIP, CACHD1, MPC1, PTPRM, INTS9, SNX24, ARIH1, NRK, ACSS3, SLC8A1, SEPTIN11, HECTD1, CCDC68, FAM193A, KAT6B, SCD5, MERTK, MTDH, NEK11, TRHDE, STPG2, SORBS1, FRY, FNDC3A, SLC25A48, NECTIN3, TXNIP, ITGA2, BICDL1, ACTR3C, ZSWIM5, HIP1, NQO2, PCDH15, NELL1, MROH7, PPIP5K2
